Gene lists read by software from the paper's tables and supplementary files (Rummagene). Names were converted to human gene symbols, whatever the organism studied; row order is not kept.

Genes (17): CYP26B1, DNER, GDPD5, KCNA6, KCNC2, KCNJ2, KCNMA1, KIF5A, MGLL, NCS1, PCDHB6, RTN4RL1, RUFY3, SLC6A17, SLIT1, SOX1, ST8SIA2
Column: mmc2.xlsx-Table_S1A-Unnamed_245

Genes (17): BARHL2, CXCR4, DDN, DLL3, GABRB2, GRIA1, ITGB8, KCNB1, KCNC4, KCNJ3, LRRC55, LRTM2, LUM, ST8SIA4, TGFB2, TMEM163, WNT7A
Column: mmc2.xlsx-Table_S1A-Unnamed_246

Genes (16): CADM2, GRIA2, HES5, KCNC1, KCND3, KCNJ5, L1CAM, NEGR1, NFASC, PRICKLE2, PTPN5, SLC17A6, SLC8A3, SOX5, TRPC7, WNT7B
Column: mmc2.xlsx-Table_S1A-Unnamed_247

Genes (16): CLSTN2, EPHA6, GRIA4, IL1RAPL1, KCNA2, KCNC2, KCNF1, KCNJ6, L1CAM, LHX1, NDRG4, PAK5, SIRT2, SMARCD3, UCN, WNT9B
Column: mmc2.xlsx-Table_S1A-Unnamed_248

Genes (16): DMRTA2, DPYSL5, FLRT3, GAP43, GLRA3, GRIK1, ID4, KCNC4, KCNH1, KCNJ9, L1CAM, OLFM3, SLC39A12, SST, TH, TRIM67
Column: mmc2.xlsx-Table_S1A-Unnamed_249

Genes (16): CXCR4, DKK1, FAM107A, FLRT1, GRIK2, IGF1, KCNA3, KCND3, KCNJ16, LAMA4, LHX9, LMO2, LRRC4B, PDE10A, RIMS1, SPOCK1
Column: mmc2.xlsx-Table_S1A-Unnamed_250

Genes (15): BARHL2, GDPD5, GFRA1, GRIK3, HELT, KCNA4, KCNF1, KCNJ2, KCNK3, LBX1, LMX1A, NR4A3, NRG1, SNAP25, TNC
Column: mmc2.xlsx-Table_S1A-Unnamed_251

Genes (15): CEMIP, GPR68, GRIK4, HES5, KCNA6, KCNH1, KCNJ3, KCNMA1, LIN7B, NRG3, SARM1, SLC5A7, SLIT1, STMN4, WNT7A
Column: mmc2.xlsx-Table_S1A-Unnamed_252

Genes (15): ABLIM2, BACE1, CXCR4, DLL3, GATA3, GRIN1, KCNB1, KCNJ2, KCNJ5, KCNQ3, LHX1, NDRG4, PPARGC1A, PRDM8, WNT7B
Column: mmc2.xlsx-Table_S1A-Unnamed_253

Genes (15): CXCR4, GRIN2B, KCNC1, KCNJ2, KCNJ3, KCNJ6, KCNS2, KIRREL3, LMX1A, NEUROG2, NFASC, PRICKLE2, RTN4RL1, SCRG1, SCRT2
Column: mmc2.xlsx-Table_S1A-Unnamed_254

Genes (15): BARHL2, BRINP3, FAIM2, GFRA1, GRIN2C, KCNC2, KCNJ3, KCNJ5, KCNJ9, KIF5A, LMX1B, MGLL, NTNG2, PCDH15, SMARCD3
Column: mmc2.xlsx-Table_S1A-Unnamed_255

Genes (14): ALDH5A1, CNTN6, DMRTA2, GRM1, HES5, HPCA, KCNC4, KCNJ16, KCNJ5, KCNJ6, KCNQ3, MYO16, ST8SIA2, ZBTB16
Column: mmc2.xlsx-Table_S1A-Unnamed_256

Genes (14): CHL1, GLRA3, GRM3, HEPACAM, KCND3, KCNJ6, KCNJ9, KCNMA1, KIF5A, KIRREL3, NDRG4, RIMS1, STXBP1, TCIM
Column: mmc2.xlsx-Table_S1A-Unnamed_257

Genes (13): CADM1, GABRB1, GRM5, INSM1, KCNF1, KCNJ16, KCNJ9, KCNQ3, LRRTM3, NTNG2, SNAP25, ST8SIA4, SYT11
Column: mmc2.xlsx-Table_S1A-Unnamed_258

Genes (13): DPYSL5, GRM7, KCNH1, KCNJ16, KCNK3, KCNS2, LRRTM1, NEGR1, NRG3, SOX1, STXBP1, TRPC7, VAMP2
Column: mmc2.xlsx-Table_S1A-Unnamed_259

Genes (13): ABLIM2, BHLHE22, GABRB2, GDPD5, KCNJ2, KCNK3, KCNMA1, L1CAM, LHX9, NR4A3, SYN1, TFAP2B, UCN
Column: mmc2.xlsx-Table_S1A-Unnamed_260

Genes (13): CEMIP, CXCR4, FLRT3, GDPD5, KCNJ3, KCNMA1, KCNQ3, NCS1, NEUROG2, NR4A3, SOX5, SYN2, SYT1
Column: mmc2.xlsx-Table_S1A-Unnamed_261

Genes (13): EPHA6, FAIM2, FLRT1, KCNH3, KCNJ5, KCNQ3, KCNS2, L1CAM, LHX1, STMN4, SYP, SYT4, TLR10
Column: mmc2.xlsx-Table_S1A-Unnamed_262

Genes (13): CRB1, GAP43, GPR68, KCNJ6, KCNS2, LAMA4, LHX5, MYO16, PRDM8, SLC39A12, SYT1, TRPC7, VGF
Column: mmc2.xlsx-Table_S1A-Unnamed_263

Genes (12): CHL1, DCLK2, GLRA3, HTR2A, KCNJ9, LMX1A, LRRC4B, OLFM3, SLC17A6, SPOCK1, SYT4, TGFB2
Column: mmc2.xlsx-Table_S1A-Unnamed_264

Genes (12): CXCR4, GABRB1, GNAO1, GPR68, HELT, HTR5A, KCNJ16, LHX1, PTPN5, ST8SIA2, SYT5, TRPC7
Column: mmc2.xlsx-Table_S1A-Unnamed_265

Genes (12): GLRA3, KCNK3, LUM, PCDH15, SARM1, SLC39A12, SLC4A10, SOX1, TAC1, TAL1, TH, TRIM9
Column: mmc2.xlsx-Table_S1A-Unnamed_266

Genes (10): CNTN2, DNER, ELFN1, GABRB2, GNAO1, KCNMA1, KCNQ3, LMO2, NR2E1, TMEM63C
Column: mmc2.xlsx-Table_S1A-Unnamed_267

Genes (10): CEMIP, CNTNAP4, GATA3, GNAZ, GPM6A, KCNQ3, KIF5A, LMX1A, SOX5, TNR
Column: mmc2.xlsx-Table_S1A-Unnamed_268

Genes (10): ACSL6, BRINP3, EPHA6, GNG3, GPR68, HCRT, KCNS2, NFASC, SLC39A12, ST8SIA4
Column: mmc2.xlsx-Table_S1A-Unnamed_269

Genes (9): CBLN2, CNTN2, DPYSL5, GAP43, GFRA1, HCRTR1, SLC16A14, TRPC7, VWC2
Column: mmc2.xlsx-Table_S1A-Unnamed_270

Genes (9): ANKS1B, CNTN6, GLRA3, GPM6A, HCRTR2, L1CAM, SFXN3, SPOCK1, ZEB1
Column: mmc2.xlsx-Table_S1A-Unnamed_271

Genes (9): GPR68, HELT, KIRREL3, LRRTM1, MAPK8IP2, NR4A3, SLC4A10, SYNE1, TMC2
Column: mmc2.xlsx-Table_S1A-Unnamed_272

Genes (8): CADM2, LHX1, NTNG2, RAPGEF4, SARM1, SLC4A10, SYNM, TRH
Column: mmc2.xlsx-Table_S1A-Unnamed_273

Genes (7): DNER, GDPD5, SLC39A12, SLC5A7, STMN2, STXBP1, SYNE1
Column: mmc2.xlsx-Table_S1A-Unnamed_274

Genes (7): BHLHE22, GATA3, GRK4, LMX1A, MGLL, SRCIN1, STMN4
Column: mmc2.xlsx-Table_S1A-Unnamed_275

Genes (7): FOXA1, GRIN1, KCNA2, LMX1B, NFASC, PCLO, SYT1
Column: mmc2.xlsx-Table_S1A-Unnamed_276

Genes (7): GRIN2B, KCNA3, MESP1, RAPGEF4, ST8SIA2, SYT4, WNT5B
Column: mmc2.xlsx-Table_S1A-Unnamed_277

Genes (7): GFRA1, GRIN2C, KCNA4, LHX5, SLC4A10, STMN2, UCN
Column: mmc2.xlsx-Table_S1A-Unnamed_278

Genes (7): CNTN6, DCLK2, GRIA1, HRH1, KCNA6, LUM, TFAP2A
Column: mmc2.xlsx-Table_S1A-Unnamed_279

Genes (6): GNAO1, GRIA2, KCNB1, KIRREL3, NR2F1, VGF
Column: mmc2.xlsx-Table_S1A-Unnamed_280

Genes (6): GRIA4, HTR1E, KCNC1, NCS1, NTNG2, TAL1
Column: mmc2.xlsx-Table_S1A-Unnamed_281

Genes (6): CNTN2, CRB1, GRIK1, HTR2A, KCNC2, STXBP1
Column: mmc2.xlsx-Table_S1A-Unnamed_282

Genes (6): ARK2C, BHLHE22, GPM6A, GRIK2, HTR4, KCNC4
Column: mmc2.xlsx-Table_S1A-Unnamed_283

Genes (6): ACSL6, GRIK3, KCND3, SYT1, TGFB2, TNC
Column: mmc2.xlsx-Table_S1A-Unnamed_284

Genes (6): KCNH1, PTPN5, SRCIN1, SYT4, VWC2, WNT7A
Column: mmc2.xlsx-Table_S1A-Unnamed_285

Genes (6): CXCR4, GRIK4, IL1RAPL1, LHX5, WNT9B, ZEB1
Column: mmc2.xlsx-Table_S1A-Unnamed_286

Genes (6): DCLK2, GRIN1, KCNJ2, SYNE1, TH, TRIM9
Column: mmc2.xlsx-Table_S1A-Unnamed_287

Genes (6): CNTNAP4, GNAO1, GRIN2B, KCNJ6, OTP, RAPGEF4
Column: mmc2.xlsx-Table_S1A-Unnamed_288

Genes (6): CELF4, GRM1, HEY1, KCNMA1, STMN2, TAL1
Column: mmc2.xlsx-Table_S1A-Unnamed_289

Genes (6): CNTN2, GRM3, KCNQ3, LRRTM1, NPTXR, SRCIN1
Column: mmc2.xlsx-Table_S1A-Unnamed_290

Genes (6): GPM6A, GRIN1, GRM5, KIF5A, NMUR2, NR2E1
Column: mmc2.xlsx-Table_S1A-Unnamed_291

Genes (6): ACSL6, GRIN2B, GRM7, KCNA2, SLC17A6, VSX2
Column: mmc2.xlsx-Table_S1A-Unnamed_292

Genes (6): GRIN2C, KCNA3, NCS1, PLXDC1, TNR, VWC2
Column: mmc2.xlsx-Table_S1A-Unnamed_293

Genes (6): GRM5, KCNA4, L1CAM, MAPK8IP2, TGFB2, ZEB1
Column: mmc2.xlsx-Table_S1A-Unnamed_294

Genes (6): GLRA3, KCNA6, NRG1, PTPN5, SYNE1, TF
Column: mmc2.xlsx-Table_S1A-Unnamed_295

Genes (6): IL1RAPL1, KCNB1, LRRC4B, RAPGEF4, RGMB, TFAP2A
Column: mmc2.xlsx-Table_S1A-Unnamed_296

Genes (6): CAMK1G, KCNC1, NR2F1, STMN2, TH, TRPC3
Column: mmc2.xlsx-Table_S1A-Unnamed_297

Genes (6): FAM107A, GDF6, KCNC2, NR2F2, SLC4A10, SRCIN1
Column: mmc2.xlsx-Table_S1A-Unnamed_298

Genes (6): GRIN1, HCRT, KCNC4, MGLL, NCS1, PACRG
Column: mmc2.xlsx-Table_S1A-Unnamed_299

Genes (5): CRB1, GRIN2B, KCND3, LRTM2, MAPK8IP2
Column: mmc2.xlsx-Table_S1A-Unnamed_300

Genes (5): ARK2C, FOXA1, GRIN2C, KCNF1, SEZ6L
Column: mmc2.xlsx-Table_S1A-Unnamed_301

Genes (5): GRM5, KCNH1, NRG1, TGFB2, TTC3
Column: mmc2.xlsx-Table_S1A-Unnamed_302

Genes (5): KCNJ2, PTPN5, SLC5A7, TF, TLX1
Column: mmc2.xlsx-Table_S1A-Unnamed_303

Genes (5): BACE1, IL1RAPL1, KCNJ3, TFAP2A, WNT5B
Column: mmc2.xlsx-Table_S1A-Unnamed_304

Genes (5): KCNJ5, NEGR1, NR2F1, SCRG1, TH
Column: mmc2.xlsx-Table_S1A-Unnamed_305

Genes (5): KCNJ6, MGLL, NR2F2, OTP, UCN
Column: mmc2.xlsx-Table_S1A-Unnamed_306

Genes (5): FLRT3, HEY1, HPCA, KCNJ9, NCS1
Column: mmc2.xlsx-Table_S1A-Unnamed_307

Genes (5): CRB1, FLRT1, HEPACAM, KCNJ16, NPTXR
Column: mmc2.xlsx-Table_S1A-Unnamed_308

Genes (5): ARK2C, CADM1, HSPA6, KCNK3, NR2E1
Column: mmc2.xlsx-Table_S1A-Unnamed_309

Genes (5): KCNMA1, NEGR1, TGFB2, TNC, VSX2
Column: mmc2.xlsx-Table_S1A-Unnamed_310

Genes (5): KCNQ3, PTPN5, TNR, UCN, WNT7A
Column: mmc2.xlsx-Table_S1A-Unnamed_311

Genes (5): FLRT3, IL1RAPL1, KCNS2, MAPK8IP2, WNT7B
Column: mmc2.xlsx-Table_S1A-Unnamed_312

Genes (5): FLRT1, KIF5A, NRG1, TH, WNT9B
Column: mmc2.xlsx-Table_S1A-Unnamed_313

Genes (5): ALDH5A1, ID4, OTP, RGMB, VGF
Column: mmc2.xlsx-Table_S1A-Unnamed_314

Genes (5): GLRA3, HEY1, HTR2A, RTN4RL1, TRPC3
Column: mmc2.xlsx-Table_S1A-Unnamed_315

Genes (5): BARHL2, GDF6, HTR5A, LHX1, NPTXR
Column: mmc2.xlsx-Table_S1A-Unnamed_316

Genes (5): GPR68, HES5, IGF1, MGLL, NR2E1
Column: mmc2.xlsx-Table_S1A-Unnamed_317

Genes (5): LRTM2, NDRG4, SH2D1A, TRIM9, VSX2
Column: mmc2.xlsx-Table_S1A-Unnamed_318

Genes (77): ACACB, ACAN, ACP3, ACP5, ACTC1, ACTL6A, ACTN1, ACTN3, ADA, ADM, ADRA2B, ADRB2, AEBP1, AIF1, ALOX15, ALOX5, ANXA3, APOB, APOBEC3H, AQP5, AZGP1, BIRC5, BLM, BMP4, BUB1, BUB1B, CAV1, CCNB1, CD109, CD74, CDC45, CEACAM1, CGN, CIITA, EOMES, ERMN, FOXB2, FOXO4, FZD6, FZD7, GJB4, H3C8, H4C6, HLA-DOA, IFITM1, IQGAP1, KIF18A, MAN2A1, MAPK15, MCM2, MCM3, MCM7, MFAP2, MFAP4, MFGE8, MICB, MMP14, MRE11, MT1E, MYD88, NAT1, NEK2, NID1, PAWR, PDE5A, PKP1, PLS1, PPP1R14A, PROM1, RAB19, S100A14, SGO1, SPC25, TEAD2, TRIM59, VAMP8, YBX3
Column: mmc2.xlsx-Table_S1B-Hit_in_Query_List

Genes (113): ABCC3, ACACB, ACP5, ACTC1, ACTG2, ACTL6A, ACTN1, ACTN3, ADA, ADM, ADRA2B, ADRB2, AIF1, ALOX12, ALOX15, ANXA3, APOBEC3D, ATOH1, AURKB, AXL, BIRC5, BLM, BMP4, BUB1, BUB1B, C3, CA9, CAPG, CAV1, CCNB1, CCNE1, CD109, CD1D, CD4, CD74, CDC45, CDH1, CDH3, CDK1, CEACAM1, CGAS, CGN, CIITA, COBL, CTSF, CTSV, DEUP1, DNAH11, DSC2, EOMES, ERMN, FOXO4, FZD6, FZD7, GINS1, GJB4, GJC3, H2BC9, H3C2, H3C8, H4C6, HLA-DMA, HLA-DPA1, IFITM1, KIF18A, LMOD2, MAN2A1, MAPK15, MAT1A, MCM2, MCM3, MCM5, MCM7, MFAP2, MFAP4, MFGE8, MICB, MIS18A, MME, MMP14, MMP9, MRE11, MT1F, MUC4, MYBL2, MYO1F, NANOG, NASP, NAT2, NEK2, NODAL, OAS3, OVOL2, PCNA, PRDM1, PYCARD, ROR2, S100A14, SERPINE1, SGO1, SLC7A8, SPC24, SPC25, TC2N, TEAD2, TICRR, TMPRSS11E, TNFSF13, TRIM59, TRPM1, VAMP8, VWA2, YBX3
Column: mmc2.xlsx-Table_S1B-Unnamed_11

Genes (145): ACAN, ACTC1, ACTG2, ACTL6A, ACTN1, ACTN3, ADA, ADM, ADRA2B, ADRB2, AFP, AIF1, ALDH1A1, ALOX12, ALOX15, AMBP, ANPEP, ANXA11, ANXA3, APOBEC3B, APOBEC3G, APOE, AR, ARTN, AURKB, BIRC5, BLM, BMP4, BRCA1, BRCA2, BST2, BUB1, BUB1B, CA4, CAPN6, CASP8, CCNB1, CD109, CD4, CD74, CD9, CDC45, CDC6, CDCA8, CDK1, CDX4, CEACAM1, CENPA, CGAS, CGN, CIITA, CLDN10, CLDN11, CLDN3, COL1A1, COL4A6, CTSF, CYP11A1, DSC3, DTX3L, EOMES, ERMN, FOXI3, FOXO4, FZD6, FZD7, GINS4, GJC1, GJC3, H2BC17, H2BC9, H3C2, H3C8, H4C6, HFE, HLA-DOA, HLA-DPB1, HLA-DQA1, IFITM1, IQGAP3, LMOD2, MAPK15, MAT1A, MCM2, MCM3, MCM5, MCM7, MFAP4, MFGE8, MICB, MIS18A, MKI67, MME, MMP14, MMP9, MRE11, MT1G, MYBL2, MYD88, MYH2, MYO1E, MYO1F, NASP, NEK2, NHERF1, NID1, NMI, NUDT1, NUF2, ORC1, OVOL2, PCNA, PDCD1, PDE5A, PLAU, PLD2, PLIN2, PLK1, POLD1, POU5F1, PRDM1, PRM1, PRSS50, PTAFR, PYCARD, RAD54L, RGN, RHOH, ROR1, SERPINE1, SFRP2, SGO1, SLC5A12, SNAP23, SPC25, TC2N, TEAD2, TICRR, TMPRSS11E, TNFSF11, TOP2A, TRIM59, UHRF1, VAMP8, YBX3
Column: mmc2.xlsx-Table_S1B-Unnamed_12

Genes (157): ACAN, ACTG2, ACTL6A, ACTN1, ACTN3, ADA, ADM, ADRA2B, ADRB2, AEBP1, AFP, AIF1, ALDH1A3, ALDH3A1, ALOX12, ALOX15, AMBP, ANPEP, ANXA11, ANXA3, APOB, APOBEC3C, APOBEC3F, APOBEC3G, APOBEC3H, APOE, AR, AURKA, AURKB, AXL, BIRC5, BLM, BMP4, BRCA1, BRCA2, BST2, BUB1, BUB1B, C1R, C3, CA9, CAV1, CCNB1, CD34, CD4, CD74, CDC20, CDC45, CDC6, CDH1, CDH3, CDK1, CEACAM1, CENPA, CENPF, CENPM, CER1, CGAS, CGN, CIITA, CLDN4, CLDN6, COL16A1, COL17A1, COL1A1, CPZ, CTSV, DSG2, DYSF, E2F7, EOMES, ERMN, FHOD1, FIGNL2, FOXH1, FOXM1, FOXO4, FZD6, FZD7, GINS2, GJA1, H2BC17, H2BC9, H3C2, H3C8, HASPIN, HEYL, HLA-DMA, HLA-DPA1, HLA-DQA1, HLA-DQB1, IER3, IFITM1, KIF23, LCTL, MAPK15, MCM3, MCM5, MCM7, MFGE8, MGST1, MICB, MIS18A, MKI67, MME, MMP14, MMP19, MMP9, MRE11, MT1G, MT1H, MUC4, MYD88, MYH2, MYH9, NANOG, NCAPG2, NDC80, NEK2, NFE2, NODAL, PCNA, PDE5A, PODXL, POLE2, PPP1R14A, PRDM1, PRKCH, PTAFR, PTPN6, PTTG1, PYCARD, RAD54L, ROR2, SERPINE1, SNAP23, SOX17, SPC24, SPC25, STC2, TAGLN2, TEAD2, TICRR, TJP2, TNFRSF10A, TNFRSF11A, TNFRSF8, TNFSF11, TNFSF13, TRIM59, TRIM71, TRPM1, USP28, VAMP8, VCL, VRTN, VWA2
Column: mmc2.xlsx-Table_S1B-Unnamed_13

Genes (182): ACAN, ACTC1, ACTL6A, ACTN1, ACTN3, ACY1, ADA, ADAMTS1, ADH6, ADM, ADRA2B, ADRB2, AIF1, ALDH3A1, ALOX12, ALOX15, ALOX5, ALPK3, ALPL, AMBP, ANPEP, ANXA3, APOB, APOBEC3C, APOBEC3F, APOBEC3G, APOBEC3H, APOE, AR, ASPM, ATAD2, AURKB, AXL, BIRC5, BLM, BMP4, BRCA1, BRCA2, BST2, BTN1A1, BUB1B, C3, CALCA, CALD1, CAV1, CCNA2, CCNB1, CD1D, CD34, CD74, CD9, CDC20, CDC45, CDC6, CDH1, CDH5, CDK1, CEACAM1, CENPA, CENPM, CENPU, CGN, CIITA, CIP2A, CLDN11, CLDN3, CLDN4, COL17A1, COL1A1, COL1A2, CTHRC1, CTNNAL1, CTSC, CTSV, CYP4F2, DES, DEUP1, DPEP1, DPP4, DPPA2, DSP, DYSF, E2F8, EOMES, ERG, ERMN, EXO1, F11R, F2RL1, FHOD1, FIGNL2, FOXL2, FOXO4, FZD6, FZD7, GDF3, GJA3, H3C2, H3C8, H4C6, HASPIN, HLA-DOA, HLA-DPB1, HLA-DQB1, HLA-DRA, HMGA2, IER3, IFI30, IFITM1, KIF23, KRT19, KYNU, LDLRAP1, LRRC15, MAPK15, MCM5, MCM7, MFAP2, MFGE8, MGST1, MICB, MKI67, MME, MMP14, MMP19, MMP9, MRE11, MT1M, MTHFD1, MYBL2, MYD88, MYH9, MYO1E, MYO1F, NCAPD2, NEK2, NFATC4, NFKB2, NID1, NODAL, NOS3, OAS3, OVOL2, PDE5A, PF4, PLIN2, PLK1, PODXL, POLD1, POU5F1, PRDM1, PRIM2, PRKCQ, PRSS50, PTTG1, PYCARD, RAD54L, RCC2, SERPINE1, SFRP2, SGO1, SLC5A12, SLC5A5, SLC7A2, SNAP23, SPC24, TC2N, TCF7L1, TEAD2, TICRR, TNFRSF11A, TNFRSF8, TNFSF11, TONSL, TRIM59, TRIM71, TRPM1, USP28, VAMP8, WNT3A, YAP1, YBX3
Column: mmc2.xlsx-Table_S1B-Unnamed_14

Genes (199): ACTL6A, ACTN3, ADA, ADH6, ADM, ADRA2B, ADRB2, AEBP1, AFP, AIF1, ALDH1A1, ALDH1A3, ALOX12, ALOX15, ALOX5, ALPL, AMBP, ANXA3, AP1M2, APOB, APOBEC3F, APOBEC3G, APOBEC3H, APOE, APRT, AQP5, AR, AURKB, AXL, BIRC5, BLM, BMP4, BNC1, BRCA1, BRCA2, BTN1A1, BUB1, C1R, C3, CALCA, CASP8, CAV1, CCNA2, CCNB1, CD40, CD74, CD9, CDC20, CDC45, CDC6, CDH1, CDH5, CDK1, CDK2, CEACAM1, CENPA, CENPF, CENPM, CENPU, CGN, CIITA, CIP2A, CLDN3, CLDN6, CLDN7, COL16A1, COL1A2, COL4A6, COL6A6, CTSV, DEUP1, DHRS3, DTX3L, EOMES, EPHB4, ERMN, ESCO2, ESPL1, EVPL, FCGR2A, FIGNL2, FOXO4, FREM2, FUOM, FXYD5, FZD7, GATA6, GDF3, GINS1, GJA4, GJC1, GPSM3, GRHL2, GRHL3, H2BC17, H2BC9, H3C2, H3C8, H4C6, HLA-DPA1, HLA-DQA1, HLA-DRA, HLA-DRB1, HMGA2, IER3, IFITM1, IQGAP1, KIF20B, KIF23, KNL1, LDLRAP1, LMOD2, MAP7, MARVELD3, MCM2, MCM7, MCM8, MFAP2, MFAP4, MFGE8, MGST1, MICB, MIS18BP1, MKI67, MME, MMP14, MMP19, MMP9, MRE11, MT1X, MUC4, MX2, MYBL2, MYD88, MYH11, MYH9, MYLK, MYO1F, NANOG, NDC80, NEK2, NFATC4, NFE2, NKX3-1, NODAL, NTF4, NUF2, OAS3, OVOL1, PAWR, PCNA, PDE5A, PF4, PF4V1, PIEZO1, PIK3CD, PLAU, PLK1, PLSCR1, POLE2, PRG2, PTAFR, PTTG1, PYCARD, RCC2, REST, RGN, RHOD, RHOH, RMI2, S100A4, SERPINB9, SERPINE1, SGO1, SLC34A2, SMC4, SOX17, SPC24, STC2, TAGLN2, TC2N, TCF7L1, TEAD2, TICRR, TIMELESS, TMPRSS11E, TNFRSF10A, TNFRSF8, TNFSF11, TNFSF13, TRABD2A, TRIM38, TRIM71, UHRF1, UTF1, VAMP8, VWA2, WNT16, YBX3
Column: mmc2.xlsx-Table_S1B-Unnamed_15

Genes (205): ACTL6A, ACTN1, ADM, ADRA2B, ADRB2, AEBP1, AIF1, ALDH1A1, ALDH1A3, ALDH3A1, ALOX12, ALOX15, ALPK3, ALPL, AMBP, ANLN, ANPEP, ANXA3, AOX1, AP1M2, APOB, APOBEC3D, APOBEC3F, APOE, AR, AURKA, AURKB, AXL, BIRC5, BIRC7, BLM, BMP4, BRCA1, BRCA2, BST2, BTN1A1, BUB1, BUB1B, C3, CAPG, CARD11, CAV1, CCN2, CCNA2, CCNE1, CD34, CD74, CD9, CDC20, CDC45, CDC6, CDH1, CDH5, CDK1, CDK2, CDX4, CEACAM1, CENPF, CENPU, CENPW, CER1, CGAS, CGN, CHEK1, CLPSL2, CMKLR1, COL4A6, COL6A6, COL9A1, CPZ, CTSC, CYP4F2, DNA2, DNAH17, DPPA2, DTX3L, E2F7, EBI3, ECT2, EMP2, EOMES, ERBB2, ERMN, FANCI, FERMT1, FES, FOXH1, FOXO4, FXYD5, FZD6, GJA1, GJA5, GJB2, GRHL2, GRHL3, H2BC17, H3C2, H3C7, H3C8, H4C6, HASPIN, HCK, HLA-DPA1, HLA-DPB1, HLA-DQB1, HLA-DRB1, HMCN1, HVCN1, IER3, IFI30, IFITM1, IL17C, IL20RA, IQGAP1, ITGA2, KIF14, KIF20B, KLK5, KNL1, KNTC1, KRT17, LAYN, LMOD2, MFAP2, MFGE8, MGST1, MICB, MIS18BP1, MKI67, MME, MMP14, MMP19, MMP9, MNS1, MRE11, MTHFD1, MX2, MYBL2, MYD88, MYH9, MYLK, MYO1E, NANOG, NASP, NDC80, NEK2, NFATC4, NFKB2, NKX3-1, NODAL, NOS3, NUSAP1, OAS3, OVOL2, PAWR, PDE5A, PDPN, PERP, PF4V1, PIK3CD, PKMYT1, PLD2, PLK1, POLD1, POU5F1, PRDM1, PRDX1, PRG2, PRIM2, PRKCH, PRKCQ, PROM1, PTAFR, PTPN6, PYCARD, RAB13, RAD54L, RCC1, RECQL4, RHOH, S100A10, SERPINB3, SERPINB9, SERPINE1, SFRP1, SFRP2, SGO1, SKA1, SLC7A7, SMC4, SNAI1, SNAP23, STC2, TC2N, TEAD2, TICRR, TJP2, TNFRSF10A, TNFRSF11A, TNFSF11, TNFSF13, TNK1, TRIM71, VAMP8, YBX3
Column: mmc2.xlsx-Table_S1B-Unnamed_16

Genes (212): ADAMTS1, ADRB2, AIF1, AIF1L, ALDH1A1, ALDH1A3, ALDH3A1, ALOX12, ALOX15, ALOX5, ALPK3, ALPL, ANPEP, ANXA3, APOB, APOBEC3B, APOBEC3H, APOE, AQP5, AR, ATOH1, AUNIP, AXL, B4GALT1, BIRC5, BIRC7, BLM, BMP4, BRCA1, BRCA2, BST2, BUB1, BUB1B, C3, CA9, CALCA, CAPG, CASP8, CAV1, CCNA2, CCNB1, CCNE1, CD1D, CD74, CDC20, CDC45, CDC6, CDCA5, CDCA8, CDH1, CDH3, CDK1, CDK2, CEACAM1, CENPF, CENPW, CGAS, CGN, CHEK1, CHMP4C, CIITA, CLDN4, CMKLR1, COL17A1, COL6A6, COL9A3, CPNE9, CTHRC1, CXCL6, DNAH11, DPP4, DPPA2, DSG2, E2F1, E2F7, E2F8, ECT2, EOMES, ERMN, ERN2, ESPL1, EZR, F11R, FANCD2, FANCI, FCGR2A, FEN1, FHOD1, FOXL2, FOXO4, FUOM, FZD6, FZD7, GAL, GATA6, GINS1, GJA3, GJB2, GJB4, GPC3, GRHL3, H2BC9, H3C2, H3C7, H3C8, H4C6, HJURP, HLA-DPA1, HLA-DPB1, HLA-DQA1, HLA-DRA, HLA-DRB5, HMGA2, IER3, IFI30, IFITM1, IQGAP1, ITGB4, JAML, KIF2C, LAMC3, LMOD2, MAPK15, MFGE8, MGST1, MICB, MIS18BP1, MKI67, MLPH, MMP14, MMP19, MMP9, MRE11, MTHFD1, MUC4, MX2, MYBL2, MYD88, MYH11, MYH9, MYO1E, NASP, NDC80, NEK2, NFE2, NID1, NKX3-1, NLRP12, NODAL, NOS3, NTS, ORC1, OVOL1, PAWR, PDE5A, PF4, PLA2G3, PLAU, PLAUR, PLD2, PLK1, PLK4, PLSCR1, POLD1, POU5F1, PRDM1, PRIM2, PRKCQ, PRKD2, PRSS50, PTPN6, PTTG1, PYCARD, RAD51, RCC1, RECQL4, RGS5, RHOH, SERPINE1, SERPINH1, SFN, SFRP1, SFRP2, SGO1, SKA3, SLC43A1, SLCO4C1, SMO, SNAP23, SPC24, SPN, STC2, SYK, TC2N, TEAD2, TEK, TESK2, TGFBR3, TIMELESS, TJP2, TMEM102, TNFRSF10A, TNFRSF11A, TNFSF11, TNFSF13, TPSG1, TRIM59, TRIM71, TRPM1, WNT16, YAP1, YBX3
Column: mmc2.xlsx-Table_S1B-Unnamed_17

Genes (226): ACAN, ADAMTS1, ADM, AEBP1, AFP, AIF1, ALDH1A1, ALDH1A3, ALDH3A1, ALOX12, ALOX15, ALPL, AMBP, ANPEP, ANXA3, APOB, APOBEC3D, APOE, AR, ASPM, ATAD2, AUNIP, AURKB, AXL, BIRC5, BLM, BMP4, BNC1, BRCA1, BRIP1, BST2, BTN1A1, BUB1, BUB1B, C1R, C3, CA4, CA9, CALCA, CAPN12, CAPN6, CARD11, CASP8, CAV1, CCL26, CCNA2, CCNB1, CCNE1, CD1D, CD34, CD4, CDC20, CDC42EP5, CDC45, CDC6, CDCA5, CDH1, CDH3, CDH5, CEACAM1, CENPA, CENPF, CENPI, CENPW, CHEK1, CHMP4C, CIITA, CIP2A, CLDN23, CLDN3, CLDN4, CLSPN, CNN1, COL1A1, CXCL12, CYBA, DLGAP5, DNA2, ECT2, ERBB2, ERBB3, ESPL1, ESPN, FANCI, FBLN1, FEZF1, FHOD1, FLNA, FOXL2, FOXM1, FOXO4, FUOM, FXYD5, FZD7, GDF3, GINS1, GINS2, GJA4, GJB3, GRHL2, GRHL3, H2BC17, H2BC9, H3C2, H3C7, H3C8, H4C6, HASPIN, HFE, HJURP, HLA-DMA, HLA-DPB1, HLA-DQA1, HLA-DQB1, HLA-DRB1, HLA-F, ICAM1, ICOSLG, IER3, IFITM1, IFITM3, IL17RC, IL20RA, IQGAP1, IRS4, ITGB1BP2, KIF20B, KIF23, KIF2C, KLK5, MAP7, MARVELD3, MEI4, MFAP2, MGST1, MIS18A, MKI67, MME, MMP14, MMP9, MRE11, MT1G, MT1X, MTHFD1, MYBL2, MYBPC2, MYD88, MYH9, MYO1E, MYO1F, NASP, NCR1, NDC80, NEK2, NFE2, NFKB2, NID1, NKX3-1, NLRP12, NODAL, NOS3, NPR1, NPY, NUSAP1, OAS3, OPTC, OVCH2, OVOL1, OVOL2, P2RY2, PAWR, PDE5A, PF4V1, PGR, PKMYT1, PKP3, PLA2G3, PLAU, PLK1, PLS1, POLD1, POLE2, POU5F1, PRDM1, PRKD2, PROM1, PTAFR, PTTG1, PYCARD, RARRES2, RCC2, RGN, RGS5, RHOH, RRM2, SDC4, SERPINB3, SERPINE1, SERPINH1, SFRP2, SLC43A1, SMO, SNAP23, SOX17, SPAG5, ST14, STIL, STXBP2, TBC1D10C, TBXT, TC2N, TEAD2, TERF1, TICRR, TMPRSS11E, TNFRSF11A, TNFSF11, TNFSF13, TONSL, TRIM71, TRPM1, TWIST2, UTF1, VWA2, WNT3A, YBX3
Column: mmc2.xlsx-Table_S1B-Unnamed_18

Genes (238): ADM, ADRA2B, ADRB2, AFP, AIF1, ALDH1A1, ALDH1A3, ALDH3A1, ALOX12, ALOX15, ALPL, ANPEP, ANXA3, APOB, APOBEC3B, APOC1, APOE, AQP5, AR, ARTN, ASF1B, ASPM, ATAD2, AURKA, AURKB, AXL, BIRC5, BIRC7, BLM, BMP4, BRCA1, BRCA2, BST2, BTN1A1, BUB1, BUB1B, C1R, C3, CA4, CALCA, CALCR, CAPG, CAV1, CCN2, CCNA2, CCNB1, CCNE1, CD1D, CD300A, CD34, CD40, CD74, CD9, CDC20, CDC25C, CDH1, CDH5, CDK1, CDK2, CEACAM1, CENPA, CENPF, CENPI, CENPN, CFTR, CGAS, CGN, CHEK2, CIP2A, CKS2, CLDN10, CLDN19, CLDN3, CLDN7, CLRN1, CLSPN, CMKLR1, COL16A1, COL1A1, COL1A2, CPNE9, CPZ, CR2, CRIPTO, CTHRC1, CTSF, CTSH, CYP4F2, DEUP1, DLGAP5, DNA2, DNAH11, DOCK2, DPPA2, DSCC1, DSP, E2F7, E2F8, EBI3, EMILIN2, EMP2, ESPL1, EXO1, FANCI, FLNA, FOXO4, FREM2, FZD5, GJA5, GJB7, GRHL3, H2BC17, H2BC9, H3C2, H3C7, H3C8, H4C6, HESX1, HJURP, HLA-DMA, HLA-DOA, HLA-DPA1, HLA-DQA1, HLA-DQB1, HLA-DRA, HLA-DRB5, HLA-G, HMGA2, HSH2D, IFITM1, IFITM2, IFITM3, IL20RA, IQGAP1, KLK7, KLK8, LHCGR, LIN28A, LMOD2, LRRC15, MAPK15, MARVELD2, MFAP2, MFGE8, MICB, MIS18A, MKI67, MMP14, MMP9, MRE11, MT1X, MTHFD1, MYBPC2, MYD88, MYH2, MYH9, MYLK, MYO1E, MYO1F, NASP, NCAPG, NEK2, NFATC4, NHERF1, NID1, NID2, NODAL, NOS3, NTS, OVOL1, OVOL2, PAMR1, PARPBP, PAWR, PCLAF, PCNA, PDE5A, PF4, PIK3CD, PKMYT1, PLAUR, PLK1, POLE2, POU5F1, PRDM1, PRIM2, PRKCQ, PTAFR, PTPN6, PYCARD, RAB13, RAD51AP1, RAD54L, RARG, RCC2, RCSD1, RECQL4, RGN, RHOH, SCN5A, SERPINE1, SFRP1, SIX5, SMO, SPAG5, SPN, SYCP1, SYK, TBX6, TCF15, TCF7L1, TEAD2, TERF1, TEX15, TIMELESS, TMEM102, TMEM190, TMPRSS11E, TNFRSF10A, TNFRSF11A, TNFSF11, TOM1L1, TPSG1, TPX2, TRIM15, TRIM38, TRPA1, TRPV4, TTLL6, TYMS, UACA, USP28, USP44, UTF1, VAMP8, VCL, WNT3A, YBX3
Column: mmc2.xlsx-Table_S1B-Unnamed_19

Genes (233): ABCC3, ABRAXAS1, ADRB2, AIF1, ALDH1A3, ALDH3A1, ALOX12, ALOX15, AMBP, ANPEP, ANXA3, APOB, APOBEC3H, APOC1, APOE, AQP5, AR, ASPM, ATOH1, ATP8B1, AURKA, AURKB, AXL, BANK1, BIRC5, BLM, BMP4, BORA, BRCA2, BST2, BTN1A1, BUB1B, C1R, C3, CALCA, CASP8, CAV1, CCN2, CCNA2, CCNB1, CCNE1, CD1D, CD300A, CD4, CD74, CDC20, CDC6, CDH1, CDH5, CDK1, CDK2, CDT1, CDX4, CEACAM1, CENPA, CENPF, CENPI, CENPK, CENPM, CENPN, CHEK1, CHEK2, CLDN6, CLDN7, CMKLR1, CNMD, COL16A1, COL17A1, COL1A1, COL1A2, COL4A6, CPVL, CTHRC1, CTSV, CYP4F2, DEUP1, DLGAP5, E2F7, EBI3, ECT2, EPAS1, EPB41L2, EXO1, F11R, F2RL1, FAM111A, FBLN1, FCGR2A, FEN1, FIGNL2, FLNA, FOXL2, FOXO4, GJA1, GJB2, GJC1, GMNN, GPR143, GRHL2, GRHL3, GSTO2, H2BC17, H3C2, H3C8, HAUS4, HCLS1, HESX1, HEYL, HIPK4, HLA-DOA, HLA-DPA1, HLA-DPB1, HLA-DQA1, HLA-DQB1, HLA-DRA, HLA-DRB1, HLA-F, HMCN1, HMGA2, HPSE, ICAM1, IER3, IFI30, IFITM1, IFITM2, IL4R, IQGAP1, IRF6, ITGA1, JAML, KIF14, KIF20B, KLK4, KNL1, KRT8, LITAF, LMOD2, MAPK15, MARVELD2, MCM10, MFGE8, MICB, MIS18A, MKI67, MMP14, MMP19, MMP9, MRE11, MTHFD1, MYBPC2, MYD88, MYH11, MYH2, MYH9, MYLK, MYO1F, NANOG, NASP, NCAPD2, NCAPH, NEK2, NFATC4, NFKB2, NKX3-1, NODAL, NOS3, NPR1, NR1I2, NTS, ORC1, OVOL2, PAWR, PCOLCE, PDCD1, PDE5A, PDLIM1, PF4V1, PGR, PIK3CD, PKMYT1, PLAU, PLK1, PLSCR1, POC1A, POLE2, PRDM1, PRKCQ, PRKD2, PTAFR, PTPN6, PTTG1, PYCARD, RAD51, RARRES2, RCC1, RCC2, RECQL4, RHOH, RNF212, SERPINE1, SERPINH1, SFRP2, SGO2, SIGIRR, SPN, STC2, STIL, SYK, TBX3, TBXT, TCF7L1, TEAD2, TERF1, TERT, TIMELESS, TMEM102, TNFRSF10D, TNFRSF11A, TNFSF11, TNFSF15, TONSL, TPX2, TRIM14, TRIM15, TRIM71, TRPA1, USP44, VAMP8, VWA2, WDR62, WIF1, XRCC2, YBX3
Column: mmc2.xlsx-Table_S1B-Unnamed_20

Genes (248): ADRA2B, AJUBA, ALOX12, ALOX5, ALPL, AMBP, ANLN, ANXA3, APOB, APOBEC3C, APOBEC3D, APOC1, APOE, AR, ASPM, ATP8B1, AURKA, AURKB, AXL, AZGP1, BIRC5, BLM, BMP4, BORA, BRCA1, BRCA2, BST2, BUB1, CA4, CALCA, CAPN6, CASP8, CAV1, CCNA2, CCNB1, CCNB2, CCNE1, CD1C, CD1D, CD34, CD4, CD40, CD74, CD9, CDC20, CDC42EP5, CDC6, CDH1, CDK1, CDK2, CDT1, CENPA, CENPF, CENPK, CENPM, CENPN, CGN, CHAF1A, CHEK1, CHEK2, CHTF18, CIITA, CIP2A, CKS2, CLDN11, CMKLR1, COL16A1, COL17A1, COL18A1, COL4A6, COL6A6, COL9A1, CPNE9, CRB3, CRIPTO, CTHRC1, CTSH, CTSZ, CXCL6, CXCR2, DPP4, DSCC1, DTL, E2F7, EBI3, ECT2, ELL3, ENPP1, EPHB4, ESPL1, F11R, F2RL1, FAM111A, FANCI, FBLN2, FCGR2A, FERMT1, FES, FGF19, FHOD1, FLNA, FOXL2, FOXO4, FREM1, FXYD5, G3BP1, GAL, GINS2, GINS4, GJB2, GJB3, GPC3, GRHL2, GRHL3, H1-5, H3C2, H3C7, H3C8, H4C6, HELLS, HLA-DPA1, HLA-DPB1, HLA-DQA1, HLA-DQB1, HLA-DRA, HLA-DRB1, HLA-DRB5, HLA-G, ICOSLG, IDO1, IER3, IFITM1, IL4R, ITGA2, JAML, KCNK5, KDF1, KIF20B, KIF23, KIF4A, KLK13, KRT19, LAMC3, LAYN, LMOD1, LRRC15, MGST1, MIS18A, MMP14, MMP19, MMP9, MRE11, MT1G, MTHFD1, MUC4, MX2, MYBL2, MYBPC2, MYD88, MYH11, MYH2, MYH9, MYLK, MYO18B, MYO1F, NASP, NEK2, NFKB2, NHERF1, NID1, NKX3-1, NODAL, NOS3, NPR1, NR1I2, NUDT1, NUP37, OAS3, OIP5, OVCH2, OVOL1, PAWR, PDCD1, PDE5A, PDLIM1, PGR, PHOX2A, PIF1, PLAU, PLAUR, PLD2, PLK1, PMAIP1, PODXL, POU5F1, PRDM1, PRDX1, PRIM2, PRKCQ, PRKD2, PTAFR, PTGS1, PTPN6, PTTG1, PYCARD, RAD54L, RARG, REST, RGN, RHOD, RUNX3, S100A11, SCNN1A, SDC4, SERPINE1, SFN, SFRP2, SIGIRR, SIX5, SMARCD2, SPC24, STC2, STIL, TC2N, TEAD2, TEK, TEX15, TICRR, TIMELESS, TMEM102, TNFRSF10C, TNFRSF10D, TNFRSF11A, TNFRSF8, TNFSF11, TNFSF13, TOP2A, TRABD2B, TRIM38, TRPM1, TRPV4, TTLL10, UBE2C, USP44, VAMP8, YAP1, YBX3, ZC3H12A
Column: mmc2.xlsx-Table_S1B-Unnamed_21

Genes (250): ADRB2, AJUBA, ALDH1A1, ALOX12, ALOX15, ALOX5, ALPK3, ALPL, AMBP, ANXA3, APOB, APOBEC3B, APOBEC3C, APOBEC3G, APOBEC3H, APOE, AR, ARTN, ASPM, ATAD2, ATP2A3, AXL, BIRC5, BLM, BMP4, BORA, BRCA1, BRCA2, BRIP1, BST2, BTN1A1, BUB1, BUB1B, CALCA, CAPG, CASP6, CASP8, CAV1, CCN2, CCNA2, CCNB1, CD1D, CD300A, CD33, CD34, CD4, CD40, CD53, CD74, CD9, CDC20, CDC25C, CDC6, CDK1, CDK2, CEACAM1, CENPA, CENPF, CENPH, CENPK, CENPM, CENPN, CENPU, CFTR, CGAS, CGN, CHAF1A, CHEK1, CHMP4C, CLDN23, CLDN3, CLDN7, CLSPN, CNN2, COBL, COL1A1, COL6A6, COL9A1, COL9A3, CPNE9, CRB3, CTHRC1, CTSC, CTSH, CTSV, CXCL12, CXCL5, DEUP1, DLGAP5, DOCK2, DPPA2, DSC2, E2F7, ERBB2, ERG, ESPL1, F11, F11R, F2RL1, FBLN1, FBN2, FCGR2A, FES, FEZF1, FHOD1, FLNA, FOXH1, FOXL2, FOXO4, FUOM, FZD5, G3BP1, GFAP, GINS2, GINS4, GJB7, GRHL2, GRHL3, H3C2, H3C8, H4C6, HELLS, HESX1, HEY2, HLA-DPB1, HLA-DQA1, HLA-DQB1, HLA-DRB1, HLA-DRB5, HLA-F, HMGA1, HMGA2, ID1, IFITM2, IFITM3, IGF2BP1, IKZF3, IL18, IL23A, ITGA5, ITGB4, JAML, KCNK5, KIF11, KIF20B, KIF4A, KNL1, KNTC1, LBP, LIF, LIN28B, LMOD2, LRRC15, LYN, MARVELD3, MCM10, MIS18A, MMP14, MMP19, MRE11, MTHFD1, MX2, MYD88, MYH11, MYH2, MYH9, MYLK, MYO1F, NDC80, NFATC4, NFKB2, NHERF1, NODAL, NOS3, NR1I2, NUP37, OIP5, ORC1, OSMR, OTOG, OVOL1, OVOL2, P2RY2, PAMR1, PAPSS2, PAWR, PCLAF, PCSK9, PDE5A, PDLIM1, PF4, PGR, PIF1, PKLR, PKN3, PLAU, PLD2, PLK1, PLSCR1, PODXL, PRDM1, PRKCQ, PROM1, PTGS1, PTPN6, PTTG1, PYCARD, RAD54L, RARG, RARRES2, RCC1, REST, RGN, RHOD, RLN2, ROR2, SERPINA5, SERPINE1, SFRP1, SFRP2, SIGIRR, SKA1, SLC52A1, SMO, SNAI1, SOX17, SPC24, STC2, STIL, STXBP2, SYNE4, TACSTD2, TBC1D10C, TERF1, TFAP2C, TGFBI, TICRR, TLR2, TMEM102, TNFRSF10A, TNFRSF10C, TNFRSF10D, TNFSF11, TNFSF13, TRIM71, TRPA1, UBE2C, UHRF1, USP28, YBX3
Column: mmc2.xlsx-Table_S1B-Unnamed_22

Genes (261): ABCG2, AIF1, ALDH3A1, ALOX15, ALPL, AMBP, ANGPTL4, ANKRD1, ANXA11, ANXA3, APOBEC3D, APOBEC3H, APOE, APRT, AR, ARHGEF19, ARTN, ATAD2, ATOH1, ATP2A3, AURKB, AXL, BIRC5, BIRC7, BLM, BMP4, BRCA1, BRCA2, BRIP1, BTN1A1, BUB1B, C3, CALCA, CAPG, CAPN6, CASP8, CAV1, CCN2, CCNB1, CCNE1, CD1D, CD34, CD4, CD40, CD74, CDC20, CDC25C, CDC42EP5, CDC6, CDCA5, CDH1, CDK1, CDK2, CEACAM1, CENPF, CENPH, CENPK, CENPM, CENPU, CFTR, CGAS, CHEK1, CHEK2, CHMP4C, CKS2, CLCNKB, CLDN3, COBL, COL16A1, COL18A1, COL9A3, CPNE9, CRIPTO, CSPG4, CTHRC1, CTNNAL1, CTSH, CTSZ, CXCL12, CXCL6, CYP4F2, DEUP1, DLGAP5, DNMT3L, DPP4, DSCC1, DSG2, E2F7, E2F8, EBI3, ECT2, EMP2, EPCAM, ERBB2, ESPL1, EXO1, F2RL1, FBN2, FCGR2A, FES, FEZF1, FOXO4, FUOM, FZD5, GAB3, GINS2, GINS4, GJA1, GJC3, GPR143, GRHL2, GRHL3, H3C2, H3C7, H4C6, HES3, HEY2, HEYL, HFE, HHEX, HLA-DQA1, HLA-DQB1, HLA-DRA, HLA-DRB1, HLA-DRB5, HLA-G, HMGA2, IDO1, IER3, IFITM1, IFITM2, IFITM3, IGF2BP1, IGF2BP3, IL23A, KIF11, KIF18B, KIF20B, KIFC1, KLK4, KLK7, KNL1, KNTC1, LIN28A, LRRC15, LYN, MAP7, MAPK15, MARVELD3, MCM8, MIS18BP1, MMP19, MMP9, MRE11, MUC4, MX2, MYBPC2, MYD88, MYH11, MYH2, MYH9, MYLK, MYO18B, MYO1E, MYO1F, NASP, NCAPD2, NEK2, NFATC4, NFE2, NID1, NKX3-1, NLRP12, NODAL, NTS, NUP37, OAS3, OCLN, OIP5, P2RY2, PAWR, PCNA, PCOLCE, PDCD1, PF4, PF4V1, PIF1, PKLR, PLA2G3, PLAU, PLD2, PLK1, PLK4, PLS1, PRDM1, PRKCH, PRKD2, PRM1, PROCR, PROM1, PTAFR, PTPN6, PYCARD, RAB13, RAB25, RAD51, RAD54L, RARG, RARRES2, RCC2, RECQL4, RHOH, RMI2, RREB1, SACK1D, SDC4, SERPINB9, SERPINE1, SERPINH1, SFRP1, SFRP2, SHC1, SIX5, SNAI1, SPAG5, SPN, STIL, SYK, TACSTD2, TAGLN2, TBXT, TEAD2, TERF1, TICRR, TIMELESS, TINAGL1, TJP2, TLR3, TMEM102, TNFRSF10A, TNFRSF10C, TNFRSF11A, TNFRSF8, TNFSF11, TNFSF13, TOM1L1, TOP2A, TRIM14, TRIM6, TRIM71, TRIP6, TRPA1, TRPV4, TTK, UBE2C, UHRF1, UTF1, VAMP8, YAP1, YBX3, ZFP42
Column: mmc2.xlsx-Table_S1B-Unnamed_23

Paper: PMC5236011 (part 8 of 14)
